Paper: PMC11566583
Source: Rummagene, which extracts columns of genes from supplementary tables. Genes are given as human symbols even where the study used another organism, and not in the table's order.

Column: jir-17-8625.nxml-Table_3-Hub_Genes
Genes (12): ADRA2A CCL20 CCR2 CORT CXCL1 CXCL12 CXCL2 CXCL3 PIK3R1 PTGER1 S1PR1 S1PR5
